Paper: PMC6391172
Gene lists read by software from the paper's tables and supplementary files (Rummagene). Names were converted to human gene symbols, whatever the organism studied; row order is not kept.

Column: v1.xml-Table_2-Cytokine
Genes (7): CCL2, CXCL10, CXCL8, CXCL9, IL10, IL18, IL6
